Paper: PMC11839186 (part 2 of 2)
Source: Rummagene, which extracts columns of genes from supplementary tables. Genes are given as human symbols even where the study used another organism, and not in the table's order.

Column: CPR-58-e13756-s004.pdf-25-GGT7
Genes (39): GLDN GLTP GNAI3 GNAQ GHDC GLI1 GMIP GMPPB GNAT2 GJA9 GNA11 GMDS GNAL GINS1 GNB1 GID8 GLB1L GMEB1 GLIS3 GIT1 GLS GLUD1 GK5 GLI3 GID4 GLCE GNA12 GMPR2 GNAO1 GLRX2 GLYR1 GLCCI1 GLDC GNAT3 GLOD4 GIT2 GLMN GLRB GIPC1

Column: CPR-58-e13756-s004.pdf-26-GNB1L
Genes (41): GRPEL1 GNG7 GSK3A GTF3C1 GNG2 GNB4 GRHL1 GNG5 GSR GSN GNB2 GTF2H3 GTF2F1 GNG10 GSTCD GRM1 GNB5 GSS GTF2F2 GSTA4 QTMAN GRP GRIP1 GTF2I GRK5 GRIA4 GNE GNG12 GSX2 GSAP GRWD1 GTF2E2 GSDMB GRK4 GRIA1 GSG1 GSK3B GRIN3B GTF2A1 GRN GSTP1

Column: CPR-58-e13756-s004.pdf-27-GTF3C1
Genes (58): HHEX HACE1 GTF3C4 GTSE1 HDAC4 GTF3C6 GTPBP3 HACD1 GTPBP1 GUK1 H3-3B HACD3 HAUS3 HEG1 HJV GUSB HDAC9 HELB HBEGF HACD4 H2AZ1 HAUS4 HAS2 HAT1 HDAC10 GXYLT2 MACROH2A1 HELLS GXYLT1 HAUS2 HARBI1 HDAC7 GUCD1 GTPBP8 HAS1 H1-10 H6PD HGF GULP1 HAPLN3 HELZ HAGH GTF3C5 HBS1L H2AJ HACL1 HHIPL2 HADHA MACROH2A2 GZF1 GUCA1A HADH HAPLN1 GUCY2D HAGHL H1-0 HABP4 HDLBP

Column: CPR-58-e13756-s004.pdf-28-HHLA3
Genes (49): HPS1 HIPK3 HOPX HNRNPA1 HNRNPC HINT1 HPD HOMEZ HNRNPA3 HNRNPK JPT1 HIBCH HLX HM13 HS6ST1 HP1BP3 HIP1R HRH1 HINT3 HNRNPA0 HSD17B1 HORMAD1 HIPK2 HK1 HJURP HOOK3 HIP1 HNF4A HPF1 HLTF HS1BP3 HNRNPD HLCS HIRA HS3ST3A1 HIRIP3 HPS3 HNRNPR HPS5 HK2 HINT2 HPCAL1 HS3ST3B1 HNRNPM HNRNPUL2 HKDC1 HIF1A HSCB HOMER1

Column: CPR-58-e13756-s004.pdf-29-HSD17B11
Genes (55): HSPBAP1 HYAL3 IFT140 IDH2 IFT57 IAH1 IDE IARS1 HSF1 IFNGR1 HYI HUWE1 IFI6 HSDL2 HSPA8 HTR2B IKBIP IGF2BP2 IFNAR2 HTR7 HSPA4L HSPB1 HYAL2 HSPA12B IDI1 ICE2 HSD17B14 HYDIN IGF2BP1 IGDCC4 IGSF6 HSF2 HSPA4 IKBKG HSD17B4 ID3 HYPK IFRD2 IFITM3 IGF2 HTT IGSF22 HSF4 IFIH1 IGF2BP3 IER5L IFNAR1 HSPG2 IGFBP7 HSPA9 IGFBP6 HUS1B IFIT1 CILK1 HTRA2

Column: CPR-58-e13756-s004.pdf-30-IKZF2
Genes (47): IL17RC IMP3 IL31 HACL2 IMMP2L IPMK IPO11 INTS2 IL36R INO80 IMMT IL11 INSC IL1RAPL2 IPCEF1 INTS9 IPO7 IL6 INO80E IL1RAP IL10RB IL4I1 INPP5K IL19 INVS INHBA KLHL27 ILKAP INPP5B ING5 INF2 IPO8 IL31RA INTS4 IL20RB IL7R IL6ST INPP4B INTS6 INPP5F INTS10 IL13RA2 IMPDH1 IL4R IL18R1 IKZF4 IPO9

Column: CPR-58-e13756-s004.pdf-31-IPPK
Genes (36): ITPR2 IQGAP1 ITGA6 ITCH ITIH3 ISG20L2 ITGB3 ITM2B ITGB4 ITGAL ISCU IRAK3 IQCE ITFG2 IWS1 IQSEC1 ITGB1 ITGA3 IRF2BPL JAG1 IQCJ IVD ITGB5 JADE2 ITPRIP CRPPA JARID2 JAZF1 IRF2BP2 ITGA1 ITGA10 ISYNA1 IQCC JDP2 DRC10 ITPR3

Column: CPR-58-e13756-s004.pdf-32-JMJD1C
Genes (48): KCNC2 KIF13B KCNIP4 KDELR2 KIF11 KDM3B JUN KCNAB1 KANK1 JRKL KIF3A KIF16B KIF20B JMJD1C KDM4D KDM2A KDM4A KDM6A KDM1A KAT7 KANSL1L KCNJ15 KBTBD6 KAT8 KDM6B KEAP1 KDM4B KCNG1 KCNIP2 KIF15 KIFBP KDM5C KCNJ16 KCNH4 KIF18B KCNH3 KAT6A KANK2 KDM8 KAT2A KAT6B KIF17 KCNIP3 KIF13A KCNMA1 KIF24 KDM5A KAT5

Column: CPR-58-e13756-s004.pdf-33-KIF3A
Genes (52): KLHDC1 KLHL25 KPNA5 KRT10 KLRC4 KRR1 KLHL28 KMT5B KLHL11 KLHL30 KIF7 KMT5A KIFAP3 KLHL20 KIF3C KLHDC3 KLHDC2 KIRREL1 KLF12 KLHL41 KLHL12 KLHL18 KLRF1 KLHL10 KREMEN2 KIFC3 KPNA2 KRCC1 KRABD4 KYAT1 KRIT1 KLF9 KXD1 KLF3 KLHL38 KLF10 KRT80 KIFC2 KMT2A KMT5C KLHL26 KLB KPNA1 KLC4 KIF3B KMT2D KPNB1 KLHL8 KNL1 KRT7 KMT2B KIF5B

Column: CPR-58-e13756-s004.pdf-34-KYNU
Genes (50): LMF2 LIMS1 LCOR LIN9 LDB3 LEPR LACTB2 LIMK2 LETM1 LDHB LARS1 LIN7A KYNU LASP1 LEKR1 LATS1 LONRF1 LIMD2 LIF LCMT2 LIG1 LMTK3 LNX2 LARP4B LIMD1 LCORL LACTB LDB1 LHX9 LIG3 LGI3 LIN54 LPGAT1 LONP2 LIN7C LEMD3 LAG3 LIMK1 LONP1 LHFPL6 LATS2 LPIN2 LFNG LPIN1 LARP1 LENEP LPP LIG4 LIN52 LACC1

Column: CPR-58-e13756-s004.pdf-35-LPP
Genes (47): LRP6 LZTFL1 LRCH3 LYST LRP10 LRP5 M1AP LZTR1 LYRM4 LUC7L3 LRP8 LUM MAFK LY75 LYPLA1 LRFN4 LRWD1 LTBP3 LRP1 LSM1 LSR LYVE1 LRCH1 LYSMD2 MACF1 LTC4S LSM4 LSS MAF1 LZIC LRP12 MAEA LSM14B LYSMD3 LPP LTBP1 LTBP4 LTN1 LTBP2 MAD2L1 MADD LPXN LSM3 LTBR LYAR LRP2 LYRM1

Column: CPR-58-e13756-s004.pdf-36-MAGI1
Genes (44): MBP MAPK7 MBNL1 MAP3K6 MALT1 MCM7 MBLAC1 MCM8 MAP7 MB21D2 MAST4 MCM3 MAVS MCM9 MCF2L2 MAML1 MAGI2 MCM4 MAPK1 MAP3K4 MAP6 MCMBP MAK16 MAP3K5 MAP4 MATN2 MAP2K2 MAPK3 MBD2 MAPK8 MAP2K3 MCEE MAGI3 MAP3K2 MATR3 MAT2B MALSU1 MAU2 MAPK14 MBNL2 MAP2K1 MCC MBOAT2 MAP3K3

Column: CPR-58-e13756-s004.pdf-37-MCOLN1
Genes (52): MEGF10 MDM4 MFAP2 METTL26 METTL18 MCTP1 ME3 METAP2 MFAP1 MED26 METTL25 MED28 MED14 MFGE8 MED8 MED25 METTL8 MED1 MFAP3 MCPH1 MED15 MDN1 MDM2 MESD MEIS3 METTL9 MEX3C MDP1 MED24 MEAF6 MED31 MED18 METTL15 SAXO6 MEOX2 MEGF9 MED13L MEF2D METAP1D METTL13 MCUB MEF2C MEOX1 MED9 MDGA1 MED13 MEI1 MEX3D METRN MFN2 MED16 MED27

Column: CPR-58-e13756-s004.pdf-38-MFSD1
Genes (42): MFSD1 MIOS MID1 MGAT1 MINPP1 MFSD6 MIPOL1 MIP MIGA1 SLC75A1 MGAT5 MLEC MGAT4B SLC60A2 MIDN SLC33A2 MIER2 MIER1 SLC61A1 MIA MIPEP MICU3 MGRN1 MGAT4C MGLL MGAT2 MGST1 MIGA2 MGST3 MLLT1 MIF4GD MICALL1 MLH1 MIEF1 MIEN1 MICAL2 MGA MILR1 MIA3 MFSD12 MICALL2 MLH3

Column: CPR-58-e13756-s004.pdf-39-MLLT1
Genes (50): MMP13 MRM2 MRM3 MNAT1 MOB1B MRPL18 MOB1A MMS19 MPZL1 MOB3A MPL MPP7 MRPL10 MORN4 MMP27 MRPL15 MORC2 MOV10 MOK MMP24 MPP4 MOB4 MMP2 MMP7 MRPL2 MLLT3 MPRIP MMP1 MON2 MPDZ MPG PALS1 MRC2 MMP8 MRPL1 MORN1 MME MRI1 MORC3 MMP16 MPST MMP20 MLST8 MLLT10 MOXD1 MLX MORN3 MRPL17 MMP3 MLXIP

Column: CPR-58-e13756-s004.pdf-40-MRPL2
Genes (56): MTCL1 MRPL33 MTFR1L MTMR6 MRPL24 MTHFR MRPL4 MRPL48 MTA1 MRPS12 MRPL53 MTRF1 MRPS11 MSN MTMR12 MSR1 MRPL32 MRRF MRPL27 MRPL3 MRPL44 MSL1 MRPS25 MRPL9 MRPS5 MTHFD1L MSRB3 MSRA MTRF1L MRPS16 MTERF2 MRPS28 MRPL20 MTPAP MSH3 MTDH MSH2 MRPL55 MRPL39 MTHFD2L MTFP1 MRPS26 MRPS35 MTERF1 MTA3 MTF2 MRPL49 MTHFSD MRPL54 MTMR2 IRAG1 MRPL38 MTF1 MRPL30 MSL2 MRPL46

Column: CPR-58-e13756-s004.pdf-41-MTSS1L
Genes (42): MYO15A MYO1E MYCBP2 MYO10 MYDGF MYLK4 MTX2 MYO18A MYO15B MXD4 MYL4 MYL6 MXRA7 MYL5 MXRA8 MYB MYCBP MYBL1 MYLIP MYO5A MTX1 MYADM MTX3 MXD3 MUS81 MXI1 MYBPHL MYO1B MUSK MVD MYO1F MYL6B MYH9 MYO9A MYLK MYL11 MYO6 MX2 MYH7B MTUS1 MYO9B MYO7A

Column: CPR-58-e13756-s004.pdf-42-MYO9B
Genes (39): MYOZ3 NAF1 NAA25 MYOZ2 NANP NARS1 NAA20 NAA35 NAGK NAAA MYSM1 NAPB MYOF NAV1 NAGA NABP2 NAT9 MYOM1 CIAO3 NADK2 NAPG NACAD NAIF1 NAA16 MYPN MYO9B NAT14 MYT1L NAT10 NAV2 NAE1 NACC1 N4BP1 NAA60 N4BP2 NARS2 MZF1 NAGS NAP1L1

Column: CPR-58-e13756-s004.pdf-43-NAV2
Genes (41): NCEH1 NEIL1 NEDD4L NEDD4 NDST3 NDFIP1 NEFH NEDD9 NUCLEOLIN NCOR2 NCOA5 NCAPD3 NCBP2 NEK6 NEIL3 NCOR1 NCLN NCBP3 NDRG3 NEK4 NCDN NCAPG NCOA1 NCOA6 NDOR1 NBEAL2 NBAS NCOA7 NDEL1 NAV2 NDST1 NEGR1 NCF2 NCS1 NBEA NEDD1 NEIL2 NCK1 NDC1 NDFIP2 NEDD8

Column: CPR-58-e13756-s004.pdf-44-NEK7
Genes (52): NFKB2 NFKBIZ NEK7 NEK8 NGRN NEURL2 NKPD1 NELFB NID2 NF2 NELFA NFKBIE NIF3L1 NMRK1 NFIC NEK9 NETO1 NFIX NES NEMF NFYA NFX1 NMB NLRC5 NEURL4 NMBR NHLRC4 NINJ2 NIP7 NFXL1 NIPBL NME7 NFRKB NEU3 NISCH NFE2L1 NIT2 NFU1 NME9 NID1 NEMP2 NIPAL3 NKTR NHSL1 NINL NEXN NFYC NEMP1 NLRP1 NFATC3 NMT1 NHLRC3

Column: CPR-58-e13756-s004.pdf-45-NMT2
Genes (42): NMT2 NPHP3 NPRL2 NR1H2 NPEPPS NPTX1 NOP56 NPM2 NR2C1 NOL12 NR3C1 NOL3 NRF1 NPTN NOL4L NR5A2 NRP1 NREP NRDC NOL6 NOL11 NPM1 NPC1 NRBF2 NOX4 NOB1 NOP9 NPR3 NR2C2 NRIP1 NPRL3 NOTCH2 NPLOC4 NR1H3 NQO1 NR6A1 NOP58 NOCT NOL7 NRCAM NRG1 NOL8

Column: CPR-58-e13756-s004.pdf-46-NRP1
Genes (53): NUDT9 NUF2 NUDT21 NT5DC1 NUMA1 NTSR2 NTHL1 NTRK1 NUP153 NXPE3 NUAK2 ODC1 OAZ3 NRSN2 NUDCD3 NUFIP2 NSRP1 NRP2 NUB1 OBSL1 NTPCR NUDT17 OGFR NRP1 ODF1 OGDH NXN ODF2L NSD1 NUDT1 NUDT3 OAS2 CIMAP1C NT5E ODF2 NUCB2 NXF1 NUDT6 NUP107 NUMBL NUP155 NSA2 OAZ1 NTNG1 NVL NUFIP1 NUMB NT5DC3 NSUN4 NTMT1 NUP188 NTM NRTN

Column: CPR-58-e13756-s004.pdf-47-OGFRP1
Genes (46): OSR1 PAK6 OXCT1 PAK1IP1 P3H3 OVOL3 PABPC1 P4HA3 OXA1L OTUD7B OSMR OXLD1 OS9 PAK4 P4HA1 OSGIN1 OSTM1 PALLD P4HA2 OTOGL PACS2 OMD OTUD3 OTULIN P2RY2 OSTF1 P2RX4 P4HTM PAIP1 ORC4 P4HB OIT3 P3H4 OPTN OTUB1 OSTC P3H2 OLA1 OTUD4 PAK1 OLAH P3H1 PAK5 PA2G4 OSER1 P2RY6

Column: CPR-58-e13756-s004.pdf-48-PALLD
Genes (40): PARD3 PAPLN PCDH9 PARP8 PANK2 PCBP4 PARP4 PARP9 PCED1B PARPBP PAWR PBRM1 PAPSS1 PAMR1 PCID2 PARVA PARP3 PBX3 PAQR8 PAQR5 TENT2 PANK3 PANX1 PCIF1 PARK7 PARP15 PALM2AKAP2 PAPPA PCED1A PCBP2 PCBP3 PCCB PBX4 PARL PASK PCGF5 TENT4B TENT4A PCBD2 PAQR4

Column: CPR-58-e13756-s004.pdf-49-PCLO
Genes (40): PDZD7 PCMTD1 PDE5A PDCD11 PDHX PCSK1 PCNT PDXK PDE7B PDE1A PDAP1 PCYT1A PDIA6 PDP2 PDK2 PDLIM1 PDLIM2 PDCL PDLIM4 PCNX1 PDCD6 PDE4A PCNX2 PCMT1 PDF PDS5B PDE3A PDLIM7 PDGFC PCSK4 PCNX3 GATD1 PDE8A PDE6D PDXP PCTP PDIA5 PDE2A PDK1 PDE4B

Column: CPR-58-e13756-s004.pdf-50-PDZD8
Genes (55): PES1 PHF23 PFDN1 PFN2 PEX13 PGD PHLDB2 PHKB PEMT PEF1 PDZK1 PHF10 PFKFB4 PERP PFKFB3 PFN4 PEAK1 PEX16 PHC2 PGAM5 PFKL PHF14 PDZRN3 PGM2L1 PHAX PELI2 PER1 PEA15 PELI3 PEX1 PELI1 PFAS PGS1 PGM3 PFKM PEX3 PELO PHF5A PGM1 PEX7 PGPEP1 PHLDB1 PHIP PHLDA1 PEBP1 PHF3 PEX6 PHF13 PGGT1B PEX26 PHF20 PFKP PEX14 PEG10 PHKG2

Column: CPR-58-e13756-s004.pdf-51-PHLDB2
Genes (46): PHTF2 PIK3R2 PHLDB2 PIN1 PIK3C3 PITPNC1 PIGT PIGF PIGX PIH1D2 PHPT1 PITHD1 PIK3CD PIGO PIGZ PIGB PIK3CB PIP5K1C PIK3R1 PIK3IP1 PIAS1 PHLPP2 PIGL PIANP PITX3 PIGU PHLPP1 PHYHIP PHLDB3 PICALM PISD PHTF1 PIDD1 PIGN PIP4K2C PIGQ PIGY PIEZO1 PIK3R3 PI16 PITRM1 PIP5K1A PITPNM2 PITPNA PIWIL2 PIP5KL1

Column: CPR-58-e13756-s004.pdf-52-PIWIL2
Genes (43): PKN2 PMPCA PKNOX1 PLIN3 PKD1L1 PLCB4 PLIN2 PLCB1 PLPP6 PLD3 PLAT PLPP3 PNKD PKMYT1 PLCE1 PJA2 PMP22 PML PLCB3 PLCD3 PLD2 PKD2 PMS1 PLOD3 PKIB PKP4 PLB1 PKIG PLEC PKDCC PNO1 PIWIL2 PLPP1 PLEK2 PKM PLOD2 PLAU PMS2 PNKP PKP3 PLCXD2 PMF1 PLCG1

Column: CPR-58-e13756-s004.pdf-53-PNPLA2
Genes (51): PPAN PPME1 POLM PPM1D PPIB PPP3CC PNPLA7 PPCDC PPP1R8 PODXL2 PPM1H PPP3CA PPARG PPHLN1 POMP POLD2 PPARD PPA2 POLA2 PPP1R7 PPP1CC PODNL1 POP1 PPM1K PPIG POU2F2 POT1 PPA1 PPM1M POLE2 POLG POLD1 POLD4 PNRC2 PNPT1 PNPLA6 POFUT1 POLG2 POLE3 PPP3CB PNPO POLDIP3 POC1B PNRC1 PPIL2 PPIP5K2 PPIA POC5 PPFIA1 POU6F1 POLH

Column: CPR-58-e13756-s004.pdf-54-PPP3CC
Genes (36): PRKDC PRADC1 PRCC PRKCD PPP4R1 PRKRA PRKCI PREX1 SLC66A2 PPP3R1 PPP4C PRDM4 PRDX3 PREP PPP6R3 PRDX2 PRIM1 PRDM1 PRKD3 PRDX1 PRKD2 PRDX5 PPP6R2 PRKD1 PPWD1 PPP4R3B PRDM2 PPP6R1 PPP6C PRKG1 PRKCA PRKCH PRKCE PRCD PRKRIP1 PRC1

Column: CPR-58-e13756-s004.pdf-55-PRMT2
Genes (54): PRSS12 PSMD13 PSMB4 PRPH2 PSMD14 PRTG PRMT6 PSMA1 PRMT5 PSMA2 PSIP1 PRR7 PSENEN PROB1 PROSER1 PRRC2C PSMD9 PSMB6 PSD PRPSAP2 PSMD5 PSMB5 PRRX2 PRTFDC1 PSMA4 PSMB2 PSMD2 PSEN1 PROM2 PRSS23 PRRT2 PSMA6 PLPBP PRUNE2 PSMD6 PRPSAP1 PRMT3 PRMT2 PSMA3 PSMD4 PRR5L PSMD8 PSMD11 PRR16 PSMD3 PRP4K PSD3 PRRC2B PSME1 PRR19 PRMT7 PSCA PSMC3IP PRRT3

Column: CPR-58-e13756-s004.pdf-56-PSME3
Genes (47): PTK2 PSPC1 PTPRF PTPRQ PSPH PTPRA PTN PTCD1 PTPN22 PSME3 PTPN11 PTPMT1 PTCH2 PTPN14 PTPN4 PSMG3 PTPA PTPN9 PTGR1 PTPRJ PTGES3 PTBP2 PTCD2 PTPN1 PTGFR PTMS PTMA PTPN6 PSME4 PTPN13 PTAFR PTGES PTP4A2 PSTPIP2 PTDSS1 PTGER2 PSMG1 PTPRO PTOV1 PTP4A1 PTPRG PTK7 PTGR2 PTGS1 PTGIS PTPRM PTPN12

Column: CPR-58-e13756-s004.pdf-57-PTPRQ
Genes (43): RAB1B PUM1 PURB PUS7 QSER1 PUS10 PYGL R3HCC1 QRICH2 RAB30 QPCTL RAB10 PUS7L RAB31 RAB26 PYGB PTRH2 RABAC1 RAB27B PUM2 RAB13 PXK PUSL1 RAB27A RAB32 PXN RAB2A R3HDM2 R3HDM4 PXYLP1 PTPRQ RAB25 RAB18 RABEP1 RAB3A PYM1 RAB29 RAB1A RAB3B PUS1 RAB11A R3HDM1 QRICH1

Column: CPR-58-e13756-s004.pdf-58-RABIF
Genes (42): RAP1A RANBP2 RASSF1 RALA RAD52 RANGAP1 RALGPS2 RASIP1 RBBP4 RASSF3 RAD21L1 RAD18 RASSF6 RAD50 RABL3 RASAL2 RASL11A RBFA RASGRP3 RASSF8 RAC3 RAD21 RAP2A RAI1 RANBP9 RASA1 RASD1 RBKS RAD51 RAPH1 RASAL3 RANBP3 RALBP1 RALGPS1 RBCK1 RAD23B RAVER2 RARA RAMP1 RB1CC1 RASA3 RASGRF2

Column: CPR-58-e13756-s004.pdf-59-RBKS
Genes (49): RECQL5 RBKS RCL1 RCAN1 RECQL RFC1 RELL1 RFESD RBMS3 RFTN1 RBM15 RCAN2 RBPJ REEP4 RECK RBM25 RBPMS RBM27 RCAN3 RBM18 RBM22 RBM14 COP1 RBX1 REV3L RCC1L RBL1 RER1 REPIN1 RBM26 REXO4 RCN1 RBM8A RCC2 RCN2 RBM10 RBSN RBM47 RELA RFFL RBM23 RBMS1 REL REEP6 RBM34 RDH5 REPS1 RBM33 RERE

Column: CPR-58-e13756-s004.pdf-60-RFWD3
Genes (44): RGL1 RGS10 RIPK1 RIN1 RIOK1 RGS20 RFX5 RIN2 RFX2 RIC1 RFX7 RGS13 RHOF RHOB RHOT2 RGCC RHNO1 RGL3 RGS18 RGS6 RHOA RHOC RGS21 RLBP1 RFX1 RHBDF2 RGS9 RIBC1 RIMS2 RHO RGS3 RIOK2 RHBDD1 RINT1 RGS5 RHEB RGMB RFX3 RGS2 RGS4 RHOQ RILPL1 RHOT1 RILPL2

Column: CPR-58-e13756-s004.pdf-61-RLF
Genes (54): RNF38 RNF185 RPL17 RNF25 RNF13 RMDN1 RNF149 RNF216 RNF19A RNF213 RNF115 RNF40 RNF10 RNF157 RNF214 RNF215 RNF4 RNF2 RNF114 RNF141 RNF169 RNF220 RPAIN RPL22 RPL13 RPL21 RNF170 RNF24 RNF145 RNF14 RNF181 RLF RNGTT RNPEP RPF2 RPAP3 RNF123 RNF32 RNLS RNF121 RNFT1 RNF150 RNF34 RPAP2 RNF11 RP9 RNPS1 RMDN2 RMI1 RNF167 RPF1 RNF19B RNF41 RND3

Column: CPR-58-e13756-s004.pdf-62-RPL23A
Genes (54): RSAD1 RRBP1 RPS8 RRP9 RPRD2 RTCA RTF1 RPS3 RPL36 RPL37 RSBN1 RPL3 RPRD1A RPL27 RPS13 RPS15 RSF1 RTN4 RPS15A RSRC2 RPN1 RRAS2 RPS27 RPUSD2 RPS10 RTN3 RPS2 RRP1 RPS27L RPL5 RRP36 RPP38 RPS21 RPRD1B RPL7 RPL28 RPS12 CPLANE2 RSRC1 RPLP0 RPUSD3 RPP14 RPS11 RRP1B RPS26 RPTOR RPS3A RPS23 RTEL1 RPS28 RPS6 RPS7 RRM1 RPS14

Column: CPR-58-e13756-s004.pdf-63-RTN4
Genes (43): SBF1 SAP18 SACM1L SCFD1 SCAF1 SCAI SASS6 RUFY1 RYK S100A11 RWDD2A SAR1A SAC3D1 RUNX3 RUNX2 SAT1 SACS S100PBP S1PR3 SAP30 SCAF8 RTN4 RUSC2 RUVBL1 S100A5 RUNX1 RWDD1 SCFD2 SARS2 SART3 SAFB2 SAE1 SBNO1 RXFP2 RTTN S1PR1 RUBCN SCAF11 SARNP SBF2 RWDD3 SAV1 SAFB

Column: CPR-58-e13756-s004.pdf-64-SCFD2
Genes (46): SCN7A SEC61A2 SELENOO SCP2 SCRT1 SEC11C SDC2 SEC23B SEC23IP SCUBE3 SEC24C SCFD2 SCNN1A SEC24A SCO2 SDHAF3 SDHB SCRG1 SEC22B SCRN2 SDAD1 SDE2 SEC11A SDF2 SEC22C SCN9A SCOC SCLY SECISBP2 SDCBP2 SDCBP SEC61B SEC61A1 SDF4 SEH1L CAVIN2 SDC1 SCRN1 SECTM1 SCLT1 SDK1 SCYL2 SEC22A SEC24D SEC14L2 SEC14L1

Column: CPR-58-e13756-s004.pdf-65-SELPLG
Genes (36): SERPINB7 SERINC1 SEMA3E SEPHS2 SENP3 SEMA6C SERAC1 SEMA3A SEMA5A SENP7 SEMA4C SEMA3D SERINC4 SEMA4G SESN1 SETD2 SEPHS1 SEMA5B SETD1B SEMA4A SERPINB1 SENP8 SERBP1 SEMA3F SERPINE3 SEMA4B SEMA3C SEMA3B SENP1 SERTAD2 SERINC5 SEMA6D SESN2 SERPINE1 SERPINB8 SELENOT

Column: CPR-58-e13756-s004.pdf-66-SETD2
Genes (42): SF3B5 SH3BP5 SH3BP5L SETD7 SETD6 SH3BP2 SFT2D1 SH2B1 SGCE PRAG1 SFRP1 SFTPB SFXN5 SETD3 SH3BP1 RSKR SFXN4 SGTB SGK3 SHB SGIP1 SFR1 SH2D3C SGSM3 SH3GLB2 SH3GL1 SH2B3 SETDB2 SFTPC SF3B3 SF3B1 SGK1 SFMBT1 SETD4 SFXN2 SHANK3 SH3BP4 SH2D4A SH3RF1 SGO1 SFXN3 SF3A1

Column: CPR-58-e13756-s004.pdf-67-SHC1
Genes (40): SLC12A4 SLC12A9 SIVA1 SHPK SIK2 SLAIN2 SKIDA1 SIRT1 SIPA1L3 SLC12A8 SIN3A SHISA5 SHKBP1 SIK3 SHOC2 MTREX SLBP SKA2 SLC17A5 SKI SIPA1L1 SKP2 SHISA4 SLC16A7 SLC17A7 SLC11A2 SLC12A2 SLC10A7 SLC12A3 SIRT5 SLC16A12 SHQ1 SLA SHC3 SIAH2 SIAH1 SLC12A6 SHC4 SLC14A1 SHF

Column: CPR-58-e13756-s004.pdf-68-SLC19A1
Genes (36): SNRPC SMIM19 SMIM14 SMOX SMYD4 SNAI2 SLC1A5 SNAP25 SMYD3 SLC20A1 SLC19A2 SMU1 UQCC5 SLC1A2 SNAP23 SLC20A2 SLC1A1 SMIM15 SLC22A5 SMIM13 SMYD5 SNAPC4 SNAI1 SNRK SNAPC3 SNAI3 SNPH SMG8 SMURF2 SMG7 SMIM3 SMG6 SNN SNAP29 SNF8 SMTN

Column: CPR-58-e13756-s004.pdf-69-SNRPD3
Genes (53): SOX5 SNTB2 TCERG1 TBX3 SNU13 SNX21 SPAG4 SON TCEA1 TCEANC SNX3 SOS2 SNX15 SNX27 TBX2 SNRPF SPAG16 SNX24 TCEA2 SPAG5 SNX2 SP100 SP110 TBP SNX7 SNX5 SNX29 TCEA3 SNX8 SP7 SPAG7 SNX4 SPACA6 SNTB1 SP6 SNX9 SNX25 ELOA SOX9 FASTKD4 SOS1 SNX22 SPAST TBX18 FYRD1 SP2 SPAG9 SNX31 TCAF1 TCF12 TBK1 SP1 SNX33

Column: CPR-58-e13756-s004.pdf-70-TCF12
Genes (47): TCHP TCF7 TCTN2 TFPI2 TDRD3 TFAP4 TGIF2 THAP11 TGFBR1 TFRC TCTA TEF TET2 TELO2 TEAD3 TEAD2 TCF25 TFEB TCF21 TFDP1 TDP1 TGFB2 TDG TES CATSPERZ TCF12 TCOF1 TEAD4 TEX10 TGFBR3 TCIRG1 TDRD7 TFAP2C TGS1 TERF2 TEFM TEX26 TEAD1 TEC TESK2 TCF20 TGM2 TGFBI TESK1 TCF4 TCP1 TET1

Column: CPR-58-e13756-s004.pdf-71-THAP3
Genes (53): USP7 TIPARP THNSL1 TLN2 UTP23 USP46 USP42 THSD7A TMCO4 USP37 THBS1 SLC9D1 THAP4 TMED10 USP54 UTP3 TIMM9 TINAG USP47 USP49 TMC1 TMED1 USP48 UST TLE4 UTP6 TMED3 TMED4 THOC1 TLN1 TMED8 TM2D3 THOC5 TLR2 TIPRL TIPIN THOC7 TLK1 TMED5 THRB TIGD4 USP45 TLE1 USP4 TIFA TMCC1 THOP1 USP5 TMA7 TJAP1 THRAP3 TMCC3 TMED6

Column: CPR-58-e13756-s004.pdf-72-UTRN
Genes (25): VAMP4 VEPH1 VEGFC VGLL3 UTRN VMAC VAMP2 SELENOS VCAN UTS2B VAMP5 VMP1 VAT1 VEZF1 VAPB VGLL4 VCL VAMP8 VAC14 VDR VHL VNN2 VEZT VAPA VCAM1

Column: CPR-58-e13756-s004.pdf-73-VOPP1
Genes (52): VSNL1 WBP4 WDR5 WDR43 WDR12 CFAP251 WASF2 VPS16 VPS4B WDR26 VPS29 WDR20 WDR53 VPS8 VPS37C WDR1 WDR27 VPS54 VPS33A VPS26B VPS37D WDR47 WDFY2 WDFY3 WDR70 DYNC2I2 VRTN VWCE WDR4 VPS45 WAC VRK2 VSIG8 VPS18 WDR73 VRK1 VPS11 WBP1L WDR45B WDR18 VPS28 VPS53 VTA1 VPS13D WDR44 WDCP VPS4A VTI1B WDR7 WDR76 WDHD1 VPS25

Column: CPR-58-e13756-s004.pdf-74-WDR77
Genes (51): WNK1 WSB1 WDSUB1 XPC YAP1 WTAP XPO5 WWC1 XDH WIZ WIPI2 WIPF2 WDR90 XRN1 WWC2 XRN2 WDR82 WWP1 WNT7B YARS1 WNT5B XPR1 WNT5A WWTR1 YBEY XPO7 YBX3 YARS2 XYLT1 YAF2 DNAI4 WDR83 XPA WIPF1 YES1 WDR87 XPOT XKR8 WHAMM XPO4 YBX1 WRNIP1 WNT16 CCN4 NSD2 XIRP2 WEE1 WNK4 WWP2 WNT10B YAE1

Column: CPR-58-e13756-s004.pdf-75-YIPF3
Genes (30): ZBTB49 ZBTB47 ZBTB6 ZZEF1 YKT6 ZBED4 ZBED6 YWHAB YTHDF2 YIPF5 MAP3K20 ZBTB20 ZBTB38 ZBTB41 YPEL3 YWHAZ PTGR3 YME1L1 ZBTB32 ZBTB17 ZBTB43 YTHDF3 YWHAQ ZBTB16 ZBTB21 ZBTB24 ZBTB10 YIPF4 YY1 ZBTB25
